Gene lists read by software from the paper's tables and supplementary files (Rummagene). Names were converted to human gene symbols, whatever the organism studied; row order is not kept.

Genes (10): ABO, ADAMTSL4, APOB, AS3MT, CELSR2, CNTNAP1, LIPA, NT5C2, SMG6, VAMP5
Column: 41467_2019_Article_12228.nxml--Gene
Caption: After correction for multiple testing (P < 0.05/**1**)  Mendelian randomization results of coronary heart disease and myocardial infarctionNT5C2LIPAAS3MTVAMP5APOBCELSR2SMG6CNTNAP1ADAMTSL4ABO

Genes (1753): AAAS, AACS, AADACL4, AAR2, AARS2, ABCA3, ABHD1, ABHD8, ABO, ABTB2, ACAD9, ACADS, ACAP1, ACKR3, ACP2, ACSBG2, ACSL1, ACSS1, ACSS3, ACTG1, ACTR1B, ACTR3, ACY3, ADAM19, ADAMTS16, ADAMTS17, ADAMTS3, ADAMTS4, ADAMTSL1, ADAMTSL3, ADAP1, ADAP2, ADARB2, ADCK2, ADCY1, ADCY3, ADCY5, ADGRA1, ADGRA2, ADGRB1, ADGRD1, ADGRD2, ADH4, ADORA2B, ADRA1A, ADRB3, AEBP1, AGA, AGAP3, AGBL3, AGMAT, AGO4, AGXT2, AHRR, AHSG, AIG1, AKAP6, AKAP8, AKAP8L, ALG10, ALG10B, ALG6, ALKBH5, ALLC, ALOX5, ALPG, ALPK3, ALPL, AMDHD1, AMN, AMOTL1, AMZ1, ANAPC2, ANGPTL6, ANK1, ANKFN1, ANKH, ANKLE2, ANKRD11, ANKRD13A, ANKRD22, ANKRD27, ANKRD37, ANLN, ANO10, ANO7, ANTKMT, ANTXRL, ANXA3, AOPEP, AP1G2, AP2A2, AP3B1, AP3B2, AP5S1, AP5Z1, APBA1, APC2, APCDD1L, APCS, APEH, APOBEC2, APOBEC3A, ARAP1, ARAP3, ARC, AREL1, ARHGAP10, ARHGAP19, ARHGAP22, ARHGAP23, ARHGAP31, ARHGAP33, ARHGAP44, ARHGEF10, ARHGEF10L, ARHGEF16, ARHGEF17, ARHGEF19, ARHGEF28, ARID3A, ARID3B, ARID5A, ARID5B, ARL15, ARL5C, ARMH3, ARNT2, ARVCF, ASB1, ASB16, ASCL3, ASGR1, ASIC2, ASPNAT, ASPSCR1, ASTL, ASXL2, ATAD3B, ATF3, ATN1, ATP10A, ATP10B, ATP2C2, ATP6V1B1, ATP8A2, ATP8B4, ATP9A, AVIL, AXDND1, B3GNT3, B4GALNT3, B4GALT1, B4GALT3, B4GALT7, B9D2, BAHCC1, BAIAP2L1, BAIAP2L2, BATF3, BBS2, BCL6, BEST2, BICDL1, BICDL2, BIK, BLVRA, BMP7, BNC2, BNIP3, BRD3, BRD3OS, BRSK1, BRSK2, BSPH1, BTBD18, BTBD19, BTBD2, BTN1A1, BTNL3, BTNL9, BUD23, C12orf75, C1orf35, C20orf96, C21orf58, C2CD2, C2CD2L, C2orf69, C2orf76, C2orf80, C3, C5orf58, C8B, C8orf34, C8orf58, C9orf152, CA6, CA8, CACHD1, CACNA2D4, CACNB1, CACNG1, CACNG8, CALHM6, CALML5, CALY, CAMKMT, CAMSAP1, CAMTA1, CAPG, CAPN15, CAPN5, CAPN8, CAPZA2, CARD11, CARMIL1, CARMIL2, CASQ1, CASR, CASZ1, CATIP, CBFA2T3, CBR1, CBS, CBX2, CCDC116, CCDC150, CCDC3, CCDC51, CCDC57, CCDC8, CCDC85C, CCDC88B, CCDC88C, CCDC92, CCKBR, CCL26, CCL3, CCL7, CCND2, CCNJL, CCNL1, CCS, CCSER2, CD101, CD226, CD274, CD300A, CD3E, CD81, CD8A, CD93, CDA, CDC34, CDC42BPB, CDCA8, CDCP1, CDH13, CDH4, CDH5, CDHR2, CDK15, CDK4, CDR2L, CDRT4, CEBPE, CEBPG, CELSR1, CELSR2, CEMIP, CENPB, CENPH, CEP162, CEP72, CERK, CERS5, CERS6, CFAP251, CFAP36, CFAP53, CFAP54, CFAP77, CFDP1, CHCHD3, CHCHD6, CHD5, CHDH, CHGA, CHID1, CHRDL2, CHRNA2, CHRND, CHST13, CHST15, CHST6, CIAO1, CIAO3, CIMIP5, CIPC, CIROZ, CKB, CLASRP, CLDN11, CLDN7, CLDN9, CLEC16A, CLEC3B, CLIC6, CLK3, CLMB, CLMN, CLN8, CLNK, CLUL1, CMIP, CMTM2, CMYA5, CNDP1, CNKSR3, CNOT2, CNOT6L, COA8, COL14A1, COL18A1, COL1A1, COL22A1, COL23A1, COL24A1, COL4A1, COL5A1, COL6A2, COL9A3, COMMD1, COMMD10, COQ8A, COQ9, CORO2A, CORO7, COX10, COX17, COX6A1, CPA1, CPEB4, CPNE9, CPQ, CRADD, CRAMP1, CRB2, CREB3L2, CRHBP, CRIP2, CRYGN, CRYL1, CSF1R, CSNK1A1L, CSNK1G1, CSNK1G2, CSRNP1, CST8, CTC1, CTCFL, CTRC, CTSF, CTSW, CTSZ, CTXN2, CUL2, CUX2, CWF19L2, CWH43, CXCR1, CYB5R2, CYB5R3, CYFIP1, CYP17A1, CYP2W1, CYP46A1, CYRIA, CYS1, CYTH4, CYTL1, CYYR1, D2HGDH, DAAM1, DAB1, DAB2, DAGLA, DAP, DAPK1, DCTN2, DCTN6, DCUN1D5, DDC, DDX10, DEFB129, DEFB135, DENND1A, DENND3, DEPTOR, DFFB, DGKI, DGKQ, DHRS3, DHRS7, DHX33, DHX34, DIAPH3, DIP2C, DLEU7, DLGAP2, DLL1, DLX5, DNAAF5, DNAH1, DNAH10, DNAH11, DNAH14, DNAH17, DNAH5, DNAH7, DNAJB13, DNAJB6, DNAJC16, DNAJC27, DOC2B, DOCK1, DOCK10, DOCK2, DOCK4, DOCK5, DOCK6, DOP1B, DPP7, DPPA3, DPT, DPYD, DPYSL2, DRAM1, DRC11, DRC7, DRD4, DSCAML1, DTX4, DUSP14, DUSP22, DUSP23, DUSP5, DYM, DYNAP, DYNC1H1, DYNC1LI1, DYNC1LI2, DYNC2I1, DYNLRB1, E4F1, EBF2, EBF3, EBPL, ECHDC3, EDDM3B, EDEM1, EDEM3, EEFSEC, EEPD1, EFCAB14, EFHB, EFNA2, EFNA5, EFNB2, EFR3A, EFR3B, EGF, EHD1, EHD3, EHD4, EHMT1, EIF3D, EIF3F, EIF3G, EIF4A3, EIF4EBP1, EIPR1, ELFN1, ELK3, ELL, ELL2, EMB, EML2, EMP2, ENDOD1, ENGASE, ENO1, ENPP7, ENTHD1, ENTPD3, ENTREP2, EP400, EPAS1, EPC2, EPHA1, EPHA2, EPHA6, EPHB1, EPN3, EPS8L2, ERC2, ERGIC1, ERI1, ERI3, ERICH1, ERMARD, ERP44, ESRRG, ESYT1, ESYT2, ETHE1, ETS2, ETV5, EVA1B, EVPL, EXD3, EXOC2, EXOC3, EXOC3L2, EXOC6B, F10, F12, F2R, F3, FABP3, FAF1, FAM107B, FAM163A, FAM20C, FAM219A, FAM228A, FAM234B, FAM32A, FAM3D, FAM50B, FAM53B, FAM90A1, FAR2, FARP1, FARP2, FARS2, FASN, FAT3, FBRSL1, FBXL16, FBXL18, FBXL19, FBXL22, FBXL4, FBXO10, FBXO46, FBXO6, FBXW10B, FCER1A, FCRL3, FEM1C, FERMT1, FGF14, FHAD1, FHIP2A, FHIP2B, FHL3, FIG4, FILIP1, FIS1, FIZ1, FLVCR2, FMN1, FMN2, FMO4, FMOD, FN3K, FNTB, FOXI2, FOXK1, FOXK2, FOXN3, FRMD4A, FRMD6, FSCN1, FSTL4, FXYD2, FYN, FZD1, FZD7, GAB2, GABRD, GABRP, GABRR1, GAK, GALK1, GALNS, GALNT10, GALNT18, GALNT2, GALNT9, GALR3, GAREM2, GARIN1B, GARIN5B, GAS7, GATB, GCFC2, GDF7, GDPD5, GET4, GFOD1, GFPT2, GFRA3, GGA2, GGNBP2, GGTA1, GIMAP4, GJB2, GLB1L, GLB1L3, GLI2, GLI3, GLIS1, GLO1, GLYATL2, GMDS, GMPR, GMPS, GNA11, GNA12, GNA15, GNAI1, GNB1, GNB1L, GNG7, GNG8, GNL2, GOLGA3, GOLGA4, GPAT4, GPATCH3, GPD1L, GPI, GPIHBP1, GPR132, GPR142, GPR161, GPR176, GPR88, GPSM1, GPX7, GRAMD4, GREB1, GREB1L, GRIN2B, GRIN3B, GRK1, GRM4, GRTP1, GSAP, GSDMD, GSTA4, GSTM5, GTF2A2, GTF2IRD2, GTF3C6, GTSE1, GULP1, GYG1, H1-1, H4C13, H4C2, H4C4, H6PD, HAL, HAUS5, HBQ1, HDAC4, HDC, HEATR1, HEBP1, HECA, HECW1, HECW2, HEG1, HEXB, HEXD, HEXIM1, HGSNAT, HK3, HLA-C, HLA-DQB1, HLA-DRB1, HLA-DRB5, HLCS, HNF1A, HORMAD1, HOXA4, HOXA6, HOXB3, HPD, HPF1, HPX, HRC, HS3ST1, HS6ST3, HSD11B1, HSD17B12, HSF2BP, HSF5, HSPA6, HTR1F, HTR3B, HTRA3, HTT, IDH3A, IER2, IFFO2, IFIT2, IFNAR2, IFNGR1, IGF1R, IGF2R, IGFBP4, IGFBP5, IGFBP7, IGLON5, IGSF11, IGSF21, IGSF5, IGSF9B, IL17RA, IL22RA1, IL2RB, IL3, ILDR2, ING5, INKA2, INPP5A, INSC, INSL4, INTS1, IPPK, IQCK, IQGAP2, IQSEC1, IRAK2, IREB2, IRF1, IRF2, IRS1, ISG20, ISY1, ITGA1, ITGA9, ITGAD, ITGB5, ITGB7, ITIH3, ITLN2, ITPKB, ITPRIP, JAK1, JAM2, JAZF1, JPH3, KANK1, KBTBD11, KCNA6, KCNAB3, KCNB1, KCND2, KCNH8, KCNJ12, KCNJ6, KCNN4, KCNQ1, KCNT1, KCTD17, KCTD5, KDM4B, KDM6B, KHDC1L, KIAA1614, KIAA2013, KIF13A, KIF1A, KIF1C, KIF20B, KIF26A, KIF26B, KIF27, KIF6, KIF7, KIRREL1, KLB, KLC3, KLF11, KLF12, KLF2, KLF7, KLHDC4, KLHL23, KLHL29, KLHL42, KNDC1, KRABD3, KRT35, KRT75, KRT77, KRTAP27-1, KRTAP5-9, KSR1, KY, LAMA5, LAMB4, LAP3, LAPTM5, LARS2, LATS2, LCP1, LDLRAP1, LEP, LFNG, LGALS1, LGR4, LHFPL2, LHFPL3, LHFPL6, LHX4, LIMD1, LINGO1, LINGO3, LIPC, LMAN2, LMF1, LMNB1, LMTK1, LMTK2, LOC728392, LOXL1, LOXL4, LPCAT1, LRFN3, LRFN5, LRIG1, LRMDA, LRP1, LRP5, LRPAP1, LRRC14B, LRRC28, LRRFIP1, LSM10, LSM6, LSP1, LTBP2, LTO1, LUC7L2, LY9, LY96, LYG2, LYPD6, LYSMD4, LZTS2, MAB21L4, MACF1, MACROD1, MAFK, MAGI2, MAK16, MAN1A1, MAN2A1, MAN2B2, MAP10, MAP1S, MAP2K1, MAP2K2, MAP2K7, MAP4K3, MARCKS, MARK4, MBD3, MCM3, MCM5, MCOLN2, MDGA1, MDN1, MED11, MED13L, MEGF10, MEGF11, MEGF6, MEGF9, MEI1, MEIS1, MEPE, MERTK, METTL22, METTL24, METTL27, MEX3A, MFSD2B, MFSD6L, MGARP, MGMT, MGST2, MICALL1, MICALL2, MICOS10, MIP, MIS18BP1, MIXL1, MLLT1, MMP14, MMP20, MNT, MORC1, MORN1, MPC1, MPPED1, MRPL1, MRPL12, MRPL16, MRPL17, MRPL28, MRPL48, MRPS18A, MRPS2, MRPS25, MSC, MST1R, MT1X, MTCL2, MTERF1, MTF1, MTHFD1L, MTMR10, MTOR, MTSS2, MTURN, MUC13, MUC5B, MUC6, MUCL1, MUS81, MVD, MXD1, MXRA8, MYADML2, MYCBPAP, MYH10, MYH15, MYH3, MYH9, MYL10, MYO15B, MYO18B, MYO1D, MYO7B, MYOM2, MYSM1, MYT1L, NAA15, NACC2, NADK, NADSYN1, NAGA, NAGK, NALF1, NANOS3, NAP1L4, NAPRT, NAT2, NAV1, NCLN, NCOA2, NCR2, NDUFAF1, NDUFS7, NEDD9, NEK1, NEK7, NFE2L1, NFIC, NFKBIE, NGF, NHEJ1, NICN1, NID2, NINJ2, NIPAL3, NISCH, NLRC5, NME4, NMRAL1, NOA1, NOC2L, NOD1, NOD2, NOLC1, NOTCH1, NPHP4, NPLOC4, NPNT, NQO2, NRBP2, NRIP3, NRN1L, NRROS, NSMCE1, NSUN4, NT5DC3, NT5M, NTAN1, NTM, NTN1, NUB1, NUBP2, NUDT15, NUTF2, NXN, NYAP1, NYAP2, OAS3, OAT, OCA2, OLFM4, OLFML2A, OLFML2B, ONECUT1, OR11H4, OR2B11, OR2L13, OR2T10, OR2T11, OR2V2, OR51A2, OR5P2, OSBP2, OSBPL10, OTOF, OTOP3, OVOL2, OXSR1, P2RX7, P4HA3, PA2G4, PADI1, PADI3, PADI6, PAFAH1B2, PALD1, PANK4, PANX3, PAQR7, PARD3, PARD6G, PARVA, PCGF3, PCIF1, PCNT, PCSK7, PDCD1, PDCD5, PDCL2, PDE1C, PDE4DIP, PDE6A, PDE7B, PDGFRA, PDIA6, PDXK, PDXP, PEAR1, PEBP4, PEX6, PFKP, PGAM1, PGAP3, PGBD5, PGF, PGGHG, PGM1, PGS1, PHGR1, PHLDB3, PHRF1, PIEZO1, PIGZ, PIK3CD, PIK3R6, PIP4K2A, PISD, PITRM1, PKD1L3, PKP3, PLA2G2F, PLA2G4D, PLCB2, PLCE1, PLCG2, PLEKHA2, PLEKHA6, PLEKHH1, PLEKHM2, PLK2, PLS1, PLSCR2, PLXNA2, PLXNB2, PLXNC1, PLXND1, PM20D1, PMM2, PMPCA, PMPCB, PNKD, PNLDC1, PNLIPRP1, PNMA8B, PNPLA5, POC1B, PODXL2, POFUT4, POGK, POLL, POLR2B, POMK, POR, POU2AF3, PPARGC1B, PPFIA2, PPIA, PPM1A, PPM1L, PPP1R13B, PPP1R16A, PPP1R35, PPP1R3E, PPP2R1A, PPP2R2A, PPP2R5A, PRDM8, PRDX6, PRG2, PRICKLE2, PRKAG2, PRKCA, PRKCH, PRKCZ, PRMT7, PROC, PROKR1, PROSER2, PROSER3, PROZ, PRPF31, PRPSAP2, PRR14L, PRRC1, PRRX2, PRSS16, PRTN3, PRUNE2, PSD, PSD2, PSD3, PSMD9, PSPN, PTCH2, PTDSS1, PTDSS2, PTF1A, PTGDR, PTGDR2, PTGR3, PTH1R, PTPN14, PTPRE, PTTG1IP, PXDC1, PXDN, PYCR3, QRFP, QSER1, QSOX2, QTGAL, RAB11FIP4, RAB15, RAB26, RAB32, RAB38, RAB40B, RAB40C, RAB6B, RAB8B, RAD52, RAD54B, RADIL, RALGDS, RALGPS1, RAMP1, RAMP3, RANBP17, RAPGEF1, RASA3, RASD2, RASGEF1C, RASL12, RASSF4, RBM14, RBM25, RBM5, RCBTB1, RCN2, RCN3, RCOR2, REST, RETNLB, REXO1, RFTN1, RFTN2, RFWD3, RFX4, RFX8, RGMA, RHCG, RHEB, RHEX, RHOG, RHOT2, RHPN1, RIN1, RIN3, RIPK1, RIPOR2, RMI2, RNASE13, RNF144A, RNF146, RNF150, RNF169, RNF175, RNF186, RNF213, RNF215, RNF220, RNF222, RNPEPL1, ROPN1L, ROR2, RPA1, RPAP1, RPH3AL, RPL26, RPLP2, RPRD1A, RPS6KA2, RPS7, RRH, RSAD1, RSF1, RTF1, RTKN2, RTP1, RXRA, RYR2, S100A11, SACK1D, SACS, SAMD11, SAP18, SBF1, SCAF11, SCAMP2, SCAMP5, SCAPER, SCGB1A1, SCGB2B2, SCGB3A2, SCLY, SCMH1, SCNN1A, SCUBE1, SCUBE3, SDK1, SDK2, SDR39U1, SDS, SEC16A, SEC22B, SEC24A, SECTM1, SELENOK, SELP, SEMA4B, SEMA4D, SEMA5A, SEMA5B, SEMA6C, SENP2, SEPHS1, SERINC5, SERPINB5, SERPINB6, SERPINB9, SERPINE3, SERPINH1, SETD4, SF3A3, SFRP1, SFSWAP, SGK2, SGPP2, SGSH, SH2B2, SH2D4A, SH3BGRL2, SH3BP4, SH3GL2, SH3PXD2A, SH3RF2, SH3RF3, SH3TC1, SHANK1, SHANK2, SHANK3, SHB, SHC2, SHCBP1, SHF, SHISA5, SIAH3, SIDT2, SIK1, SIRPD, SIX2, SIX5, SKAP2, SKI, SKOR1, SLAMF1, SLAMF8, SLC10A1, SLC12A7, SLC14A2, SLC15A4, SLC16A4, SLC17A9, SLC1A2, SLC1A4, SLC22A11, SLC25A1, SLC25A10, SLC25A15, SLC25A29, SLC25A34, SLC29A3, SLC2A4RG, SLC35B4, SLC35F1, SLC35F3, SLC38A10, SLC39A1, SLC43A2, SLC45A1, SLC45A3, SLC45A4, SLC49A3, SLC4A11, SLC52A3, SLC60A1, SLC6A19, SLC6A3, SLC6A7, SLC7A14, SLC7A5, SLC7A8, SLC9A1, SLC9A3, SLC9A9, SLC9D1, SLFN12, SLX4, SLX9, SMAD3, SMIM43, SMYD3, SMYD5, SND1, SNRNP70, SNTB1, SNU13, SNX19, SNX29, SNX8, SOCS3, SORBS3, SORCS2, SORT1, SOX8, SP2, SP7, SPATA20, SPATA21, SPATA33, SPEG, SPEN, SPG7, SPINT4, SPIRE2, SPMIP3, SPNS2, SPON1, SPOPL, SPRR2A, SPSB1, SPTBN1, SQOR, SRBD1, SRC, SRF, SRI, SRP14, SRSF7, SRXN1, SSB, SSRP1, SSU72, SSUH2, ST14, ST3GAL4, ST6GALNAC2, ST6GALNAC5, STAB1, STAB2, STAM, STARD10, STARD13, STEAP4, STK10, STK24, STK25, STK32C, STK39, STK40, STMP1, STN1, STOX2, STPG2, STRAP, STUM, SUCLA2, SUMO3, SUN5, SUPT6H, SUV39H2, SV2C, SVIL, SYCE3, SYMPK, SYNJ2, SYT12, SYT6, TAAR5, TACC3, TACO1, TACSTD2, TAF1B, TAGLN2, TARBP1, TAS2R60, TBC1D1, TBC1D10C, TBC1D16, TBC1D22A, TBC1D24, TBC1D4, TBCD, TBL3, TBX10, TBX2, TCAF1, TCERG1L, TCF25, TCF7L1, TCIRG1, TDG, TEAD2, TEC, TECTA, TEKT3, TEKTL1, TENT4A, TERB1, TET1, TET2, TEX29, TFPI2, TGM4, TGM6, THAP8, THBS2, THNSL2, THOP1, THRSP, THSD7A, THY1, TIAM1, TIFAB, TIMM44, TIMP2, TIPE3, TK1, TLN2, TLR5, TM4SF18, TMC2, TMC3, TMCO6, TMED1, TMED3, TMED6, TMEM114, TMEM120B, TMEM123, TMEM132C, TMEM140, TMEM150C, TMEM151B, TMEM161B, TMEM18, TMEM184A, TMEM198, TMEM220, TMEM222, TMEM240, TMEM266, TMEM278, TMEM41A, TMEM43, TMEM72, TMEM89, TMEM92, TMPRSS9, TNFAIP1, TNFRSF1A, TNFRSF8, TNFSF9, TNNC2, TNPO1, TNR, TNRC18, TNS3, TNS4, TOB2, TOGARAM2, TOLLIP, TOMM7, TONSL, TOP1MT, TOPAZ1, TOX, TP53AIP1, TP53I13, TP73, TPPP, TPRG1L, TRABD, TRAK1, TRAPPC12, TREM1, TRERF1, TRHDE, TRIB1, TRIM11, TRIM71, TRIO, TRIP10, TRIT1, TRMT10C, TRNT1, TRPC3, TRRAP, TRUB1, TRUB2, TSC22D4, TSEN54, TSHZ1, TSNARE1, TSPAN15, TSPAN2, TSPAN5, TSPEAR, TTC23L, TTC9, TTLL10, TTLL11, TTLL8, TUBA1C, TUBA3C, TUBB1, TUBGCP2, TUBGCP6, TULP1, TXLNB, TXNRD2, UBAC1, UBALD1, UBB, UBE2E2, UBE2O, UBE2V2, UBE3C, UBR4, UBTD1, UCMA, UGGT2, UGT2B28, ULK1, UNC119B, UNC5B, UNC5C, UNC79, UNKL, UPK1B, UQCC2, URAD, USH1G, USP10, USP35, USP36, USP42, USP44, USP54, UVSSA, VAC14, VAMP5, VASH1, VAV3, VIPR2, VMAC, VOPP1, VPS18, VPS4A, VSTM5, VTA1, VWCE, WBP4, WDFY2, WDR18, WDR20, WDR27, WDR37, WDR45B, WDR70, WDR90, WDTC1, WIPI1, WNK2, WNT10A, WNT11, WNT4, WNT6, WNT8B, WNT9B, WRAP73, WSCD2, WWOX, WWTR1, XKR4, XKR5, XTBD1, YBEY, YPEL2, ZAR1, ZBED3, ZBED8, ZBTB16, ZBTB17, ZBTB38, ZC3H12D, ZC3H18, ZC3H3, ZCCHC14, ZCCHC24, ZCCHC4, ZDHHC11, ZDHHC18, ZDHHC2, ZFAND2A, ZFAND3, ZFP1, ZFPM1, ZFR2, ZFYVE26, ZFYVE28, ZKSCAN2, ZMIZ1, ZMYND19, ZNF121, ZNF132, ZNF143, ZNF154, ZNF215, ZNF232, ZNF236, ZNF264, ZNF296, ZNF304, ZNF333, ZNF354A, ZNF354C, ZNF366, ZNF407, ZNF418, ZNF423, ZNF446, ZNF45, ZNF490, ZNF492, ZNF500, ZNF512B, ZNF516, ZNF525, ZNF526, ZNF551, ZNF552, ZNF57, ZNF593, ZNF598, ZNF599, ZNF653, ZNF665, ZNF668, ZNF691, ZNF697, ZNF70, ZNF703, ZNF710, ZNF718, ZNF783, ZNF814, ZNF83, ZNF875, ZNF880, ZP2, ZSCAN1, ZSCAN22, ZSWIM6
Column: 41467_2019_12228_MOESM3_ESM.xlsx-Sheet1-Unnamed_5
Caption: Dataset 2

Genes (48): ABO, ADCY3, APOB, AS3MT, C2CD4A, CELSR2, CERS5, CETP, CLN8, CNTNAP1, CORO1C, CPEB4, EFCAB13, FADS2, FLII, FPR3, GALNT2, GSDMA, GTF3A, HLA-C, HPR, HS6ST3, HSPB7, IRF1, LAMC1, LCT, LRPAP1, MACROD1, NAT2, NME6, OR4B1, PCIF1, PHACTR1, PHETA1, PIGU, PLAC9, RAB8B, SCAMP2, SDCCAG8, SIK3, SORT1, SOX7, SPINK8, STAB1, TSHZ3, UBE2E2, VAMP5, ZDHHC18
Column: 41467_2019_12228_MOESM8_ESM.xlsx-Sheet1-Unnamed_11
Caption: Dataset 7

Genes (68): ABO, ADAMTSL4, ADCY3, ANK1, APOB, AS3MT, C2CD4A, CDKN1A, CELSR2, CERS5, CERT1, CETP, CLN8, CNNM2, CNTNAP1, CORO1C, CPEB4, EFCAB13, FADS2, FLII, FPR3, GALNT2, GSDMA, GTF3A, HIVEP3, HLA-C, HPR, HS6ST3, HSPB7, IGF2BP1, IGF2BP2, IRF1, KCNH2, KCNQ1, LAMC1, LCT, LIPA, LRPAP1, MACROD1, NAT2, NME6, NT5C2, OR4B1, PCIF1, PHACTR1, PHETA1, PIGU, PLAC9, RAB8B, RGS12, SCAMP2, SDCCAG8, SEMA7A, SFMBT1, SFXN2, SIK3, SIPA1, SMG6, SORT1, SOX7, SPINK8, STAB1, TAGLN, TRAPPC9, TSHZ3, UBE2E2, VAMP5, ZDHHC18
Column: 41467_2019_12228_MOESM4_ESM.xlsx-Sheet1-Unnamed_11
Caption: Dataset 3

Genes (5): LAMC1, LIPA, MLX, SDCCAG8, VAMP8
Column: 41467_2019_12228_MOESM6_ESM.xlsx-Sheet1-Unnamed_1
Caption: Dataset 5

Paper: PMC6753136
